Paper: PMC12197945
Gene lists read by software from the paper's tables and supplementary files (Rummagene). Names were converted to human gene symbols, whatever the organism studied; row order is not kept.

Column: DataSheet2.docx-2-Patient_No
Genes (6): CDKN2A TP53 SLC10A4 CASP1 GTF2H4 ST13
